Paper: PMC9101385
Source: Rummagene, which extracts columns of genes from supplementary tables. Genes are given as human symbols even where the study used another organism, and not in the table's order.

Column: ijms-23-05076.nxml--Cytokine
Caption: most important cytokines classified as mediators of phagocytosis performed by neutrophils are summarized at **Table 2**  Cytokines secreted during sepsis that may be responsible for neutrophils’ phagocytosisCYTL1IL-6IL-10IL-12IL-17IL-18IL-34
Genes (6): CYTL1, IL34, IL17A, IL10, IL6, IL18
